Paper: PMC12132226 (part 2 of 10)
Gene lists read by software from the paper's tables and supplementary files (Rummagene). Names were converted to human gene symbols, whatever the organism studied; row order is not kept.

Column: media-1.xlsx-Cl_1_1-symbol
Genes (1818): A2ML1, AARS1, ABCA1, ABCB4, ABCC1, ABCC2, ABCC8, ABCE1, ABCG2, ABHD18, ACAA2, ACAD9, ACADL, ACADVL, ACAT1, ACE, ACER3, ACSL3, ACSL4, ACSS1, ACSS2, ACSS3, ACTB, ACTG1, ACTN1, ACTN2, ACTR10, ACTR2, ACTR3, ADA, ADAM10, ADAM23, ADARB2, ADD1, ADH5, ADSL, AFDN, AFG1L, AFG3L2, AGAP1, AGAP3, AGBL2, AGO1, AGO2, AGO3, AGRN, AHCY, AHCYL2, AHI1, AK1, AK2, AK5, AK7, AK9, AKAP17A, AKT3, ALDH2, ALDH3B1, ALDH6A1, ALG1, ALKBH3, AMD1, AMMECR1L, ANAPC4, ANK2, ANK3, ANKRD17, ANKRD44, ANKUB1, AP1G1, AP1M1, AP1S2, AP2A2, AP2M1, AP2S1, AP3B2, AP3D1, APAF1, APBA1, APEH, API5, APMAP, APP, AQP4, AQR, ARCN1, ARF1, ARF5, ARFGAP2, ARFGEF2, ARHGAP15, ARHGAP21, ARHGAP8, ARHGDIA, ARIH2, ARL16, ARL8B, ARPC2, ARPC3, ARPC5L, ARPP19, ASF1B, ASH1L, ASIC5, ASL, ASNSD1, ASPSCR1, ATAD3B, ATG3, ATIC, ATP10A, ATP10B, ATP1A1, ATP2B2, ATP2B3, ATP5F1A, ATP5F1B, ATP5MC2, ATP5MG, ATP5PO, ATP6V0B, ATP6V0C, ATP6V1B2, ATP6V1C1, ATP6V1D, ATP6V1E1, ATP6V1G2, ATP7A, ATP8A1, ATP9B, BAK1, BANF1, BAP1, BAZ1B, BBOF1, BBS1, BBS2, BBS4, BBS5, BCHE, BCL2L1, BCL7A, BEST1, BEST2, BIRC6, BKGD, BMS1, BPTF, BRAP, BRD3, BRD7, BRF1, BSDC1, BSG, BTBD10, BTF3, BTRC, BUD31, C10orf53, C11orf65, C1QTNF3, C1orf50, C22orf23, C2CD3, CA13, CABCOCO1, CACNA1H, CACNA2D2, CACNA2D3, CACNB1, CACTIN, CACYBP, CADPS, CALCR, CALM2, CALR, CALU, CAMK2D, CAMSAP2, CANX, CAP1, CAPN3, CAPN9, CAPRIN1, CAPSL, CAPZA2, CASK, CASP7, CASP8, CASZ1, CATIP, CAV1, CAV3, CBFB, CBL, CBR1, CBX1, CBX3, CC2D1A, CC2D2A, CCAR1, CCDC146, CCDC148, CCDC149, CCDC170, CCDC180, CCDC191, CCDC33, CCDC39, CCDC40, CCDC57, CCDC63, CCDC66, CCDC81, CCDC83, CCDC88A, CCDC93, CCNG2, CCNK, CCNL1, CCNQ, CCNT2, CCNY, CCT2, CCT4, CCT5, CCT6A, CCT7, CD151, CD63, CD9, CDC16, CDC37, CDC42, CDC42BPA, CDC50A, CDC5L, CDIP1, CDK11B, CDK12, CDK18, CDK5R1, CDKL1, CDV3, CELF2, CELF4, CELF5, CELSR1, CEP104, CEP120, CEP131, CEP135, CEP162, CEP290, CEP43, CEP78, CEP83, CEP89, CEP95, CERS2, CETN1, CFAP100, CFAP107, CFAP157, CFAP184, CFAP20, CFAP206, CFAP210, CFAP276, CFAP298, CFAP43, CFAP44, CFAP45, CFAP46, CFAP52, CFAP53, CFAP54, CFAP57, CFAP58, CFAP61, CFAP65, CFAP69, CFAP70, CFAP91, CFL1, CHAC1, CHAT, CHD2, CHD4, CHD6, CHD9, CHERP, CHL1, CHMP2A, CHMP3, CHMP4A, CHMP5, CHMP6, CHORDC1, CHRNA3, CHRNA4, CIMAP1A, CIMIP1, CISD2, CKAP5, CLASRP, CLCA4, CLIC4, CLINT1, CLIP1, CLK2, CLK4, CLPTM1, CLPX, CLSTN1, CLSTN2, CLTA, CLTC, CLUH, CMPK1, CNBD2, CNBP, CNGA3, CNNM2, CNOT1, CNOT4, CNOT6, CNOT7, CNP, CNTN2, CNTRL, COA6, COASY, COG5, COL11A1, COL11A2, COL24A1, COL4A1, COL5A2, COPA, COPB1, COPB2, COPS2, COPS3, COPS6, COPS7B, COPZ1, COQ2, COQ5, CORO1C, COTL1, COX4I2, COX5A, CPE, CPLX1, CPNE5, CPNE8, CPOX, CPPED1, CPSF3, CREB3L1, CREBBP, CRHR1, CRKL, CROCC, CRYL1, CS, CSDE1, CSK, CSNK1A1, CSNK2A1, CSNK2B, CTNNB1, CTNNBL1, CTPS1, CTR9, CTSD, CTTN, CUL2, CUL3, CUX1, CWC15, CXorf58, CYB561, CYB5A, CYC1, CYCS, CYFIP2, CYLD, DAB2IP, DAD1, DAGLB, DAPK1, DAXX, DAZAP1, DBI, DBNL, DCC, DCDC2, DCP1A, DCTN1, DDOST, DDRGK1, DDX1, DDX17, DDX21, DDX23, DDX39B, DDX3X, DDX4, DDX42, DDX46, DDX5, DDX6, DENND5B, DESI2, DGKB, DGKQ, DHX38, DHX58, DHX8, DHX9, DICER1, DIP2A, DIP2C, DIRAS2, DLAT, DLD, DLG2, DMD, DMXL1, DNA2, DNAAF3, DNAAF4, DNAH1, DNAH10, DNAH17, DNAH2, DNAH3, DNAH5, DNAH6, DNAH7, DNAH9, DNAI1, DNAI3, DNAJA1, DNAJA3, DNAJA4, DNAJC1, DNAJC11, DNAJC2, DNAJC25, DNAJC3, DNAJC7, DNAJC8, DNAL1, DNAL4, DNALI1, DNLZ, DNM1, DNM3, DOC2B, DOCK1, DOCK9, DOHH, DOT1L, DPP3, DPP6, DPY30, DPYSL2, DPYSL3, DPYSL5, DRC1, DRC10, DRC11, DRC2, DRC4, DRC7, DSCAM, DST, DTNA, DTYMK, DUS2, DUSP10, DUSP14, DUSP15, DVL2, DYM, DYNC1H1, DYNC1I1, DYNC2H1, DYNC2I1, DYNLL1, DYNLRB2, DYNLT1, DYNLT2B, DYNLT4, DYNLT5, DYRK1A, DYSF, DZANK1, E2F4, EBF3, ECE2, ECPAS, EDC4, EDF1, EEF1A1, EEF1B2, EEF1G, EEF2K, EFCAB5, EFCAB6, EFHC1, EFHC2, EFR3B, EGFLAM, EGR1, EHD4, EIF1AX, EIF1B, EIF2S3, EIF3A, EIF3B, EIF3C, EIF3D, EIF3E, EIF3F, EIF3H, EIF3I, EIF3K, EIF3M, EIF4A3, EIF4E1B, EIF4EBP3, EIF4G1, EIF4G2, EIF4G3, EIF4H, EIF5, EIF5A, EIF5AL1, EIF5B, ELAPOR2, ELMO2, ELMOD3, ELOVL3, EMC1, EMC10, EMC2, EMC3, EML1, EML2, ENKUR, ENO1, ENPP4, ENPP6, ENY2, EPB41, EPB41L2, EPB41L3, EPC1, EPN2, EPRS1, EPS15L1, EPS8L1, ERBB4, ERC1, ERCC6, ERH, ERLEC1, ERLIN2, ERP29, ESD, ETF1, ETFB, EWSR1, EXD2, EXO1, EXOC1, EXOC3, EXOSC7, EXT1, FABP3, FABP7, FAF1, FAF2, FAM120B, FAM135A, FAM221A, FAM227B, FAM32A, FANK1, FARS2, FAT1, FAU, FBF1, FBN2, FBXL16, FBXW10, FBXW11, FERMT2, FGFR1OP2, FGFR4, FHAD1, FHIP1A, FHL3, FKBP15, FKBP1B, FKBP2, FKBP4, FKBP8, FLACC1, FLOT1, FLOT2, FMNL2, FMR1, FNDC3A, FOXJ2, FRYL, FSCN1, FTCD, FTH1, FTSJ3, FXR2, FYN, FZD4, GABARAP, GABRB3, GANAB, GAPDH, GAR1, GARNL3, GART, GATM, GCC1, GCC2, GCLM, GCN1, GDI1, GFM1, GFPT2, GGT1, GHITM, GK, GLG1, GLIPR1, GLIPR1L1, GLIPR2, GLRA2, GLRA3, GLUD1, GLUL, GNA13, GNAL, GNAO1, GNAQ, GNAS, GNB4, GNG12, GNG7, GOT1, GOT2, GPATCH1, GPATCH4, GPC4, GPC6, GPCPD1, GPD1, GPI, GPR107, GPR139, GPR158, GPX4, GRAMD1A, GRIA1, GRIK2, GRIK3, GRIN1, GRIN3A, GRK6, GRPEL1, GSK3B, GSTM4, GTF2A2, GTF2B, GTF3C5, GTPBP1, GTPBP4, GYG2, H2AC1, H2AC20, H3-3A, H4C1, HACD2, HADHA, HCN1, HDAC2, HDLBP, HEATR4, HEATR5B, HECTD1, HELZ, HELZ2, HERC2, HERPUD1, HEXB, HINFP, HIP1, HK2, HM13, HMCN1, HMG20A, HMGB1, HMGB2, HNRNPA2B1, HNRNPD, HNRNPDL, HNRNPF, HNRNPL, HNRNPUL1, HPCAL1, HPGDS, HSBP1, HSD17B10, HSD17B12, HSF1, HSP90AA1, HSP90B1, HSPA4L, HSPA5, HSPA8, HSPA9, HSPD1, HSPE1, HSPG2, HTR1A, HTT, HUWE1, HYDIN, HYPK, IDH2, IFT122, IFT140, IFT172, IFT57, IFT74, IFT80, IFT81, IGFALS, IKBKE, ILK, ILKAP, IMPDH1, INO80, INPP5A, INPP5F, INSR, INTS6L, IPMK, IPO5, IPO7, IQCB1, IQCH, IQUB, ISCU, ITGA5, ITGB1, ITSN1, IVNS1ABP, IWS1, JADE1, JPH3, KARS1, KAT5, KATNIP, KCNAB2, KCNH3, KCNH7, KCNMA1, KCNMB3, KCNN2, KDELR2, KDM1A, KDM1B, KDM2B, KDM3A, KDM5D, KDM6A, KEAP1, KHDRBS2, KHNYN, KHSRP, KIAA0513, KIF15, KIF17, KIF19, KIF1A, KIF1B, KIF26A, KIF27, KIF3A, KIF3B, KIF5B, KIF6, KIFC3, KLC1, KLC2, KLKB1, KMT2C, KMT5A, KPNA4, KRR1, KRTCAP2, L2HGDH, LAMA1, LARP1, LARP1B, LARS1, LASP1, LBR, LCMT2, LDB1, LEMD3, LENG8, LETM1, LIMS1, LIN37, LIN54, LIN7B, LIN9, LMNA, LMO1, LMO4, LONP1, LOXHD1, LPCAT1, LRBA, LRGUK, LRP4, LRRC4, LRRC45, LRRC47, LRRC4B, LRRC59, LRRCC1, LRRFIP2, LRWD1, LSM1, LSM14A, LTA4H, LTN1, LUC7L, LUC7L3, LYPLA1, LZIC, LZTFL1, MACF1, MACO1, MADD, MAEA, MAGOHB, MAN2A1, MAN2C1, MANF, MAP2K6, MAP3K11, MAP3K12, MAP3K2, MAP3K3, MAP3K4, MAP3K5, MAP3K7, MAP4K5, MAPK10, MAPK11, MAPK15, MAPK7, MAPKBP1, MAPRE1, MARCHF5, MARCHF6, MARK2, MARK3, MAT2A, MBLAC1, MBOAT2, MDH1, MDH2, MDN1, ME1, MED19, MEIG1, MEIS2, METAP2, METTL14, METTL25, MFAP1, MFN1, MFN2, MFSD6, MGST3, MIB1, MICOS10, MIEN1, MIF, MIIP, MIMS1, MINPP1, MKS1, MLF1, MLX, MNAT1, MNS1, MORC2, MORF4L1, MORN3, MOV10L1, MPDZ, MPP2, MPPED1, MRAS, MRC1, MRC2, MROH1, MRPL12, MRPL18, MRPL46, MRPS16, MRPS25, MRPS35, MRPS5, MRPS9, MSH4, MSI1, MSI2, MSN, MT-CO1, MT-CO2, MT-ND2, MT-ND4, MT-ND5, MTA3, MTHFD1, MTRFR, MTSS2, MVP, MXI1, MYCBP, MYCBP2, MYCBPAP, MYEF2, MYG1, MYH11, MYL1, MYL12B, MYL6B, MYL9, MYO15A, MYO1E, MYO6, MYO7A, NAA15, NAA20, NAA40, NACA, NALCN, NAP1L1, NAPEPLD, NARS1, NAV2, NCAM1, NCAPD2, NCAPH, NCLN, NCOA5, NCOR1, NCSTN, NDRG1, NDUFA12, NDUFA13, NDUFA8, NDUFA9, NDUFAF3, NDUFB5, NDUFB8, NDUFB9, NDUFS1, NDUFS4, NDUFS5, NDUFV1, NEDD8, NEK1, NEK3, NEK7, NEK8, NELL2, NEMF, NEO1, NF1, NFAT5, NFIX, NFX1, NICN1, NIPBL, NIPSNAP1, NISCH, NKX2-4, NME1, NME2, NME5, NME8, NNT, NOMO2, NOP10, NOP56, NOSTRIN, NOTCH2, NPEPPS, NPHP1, NPR1, NPTN, NR6A1, NRBP2, NRG2, NRXN1, NSA2, NSD1, NSF, NTMT1, NUB1, NUBP2, NUCB1, NUCLEOLIN, NUDC, NUDCD1, NUDCD3, NUDT18, NUDT9, NUP205, NUP210, NUP50, NVL, ODAD3, ODAD4, ODC1, OFD1, OGDHL, OGT, OLA1, OMA1, ONECUT1, OPLAH, OSBP2, OSBPL2, OSBPL9, OTOF, OTUD6A, OVOL1, OXA1L, OXCT1, OXR1, P2RX4, P4HB, PA2G4, PABPC4, PACRG, PAFAH1B1, PAK1, PAK3, PAM, PAN3, PAPSS2, PARP2, PARP3, PARVB, PBRM1, PBX3, PC, PCCA, PCCB, PCDH1, PCDH11X, PCDH11Y, PCDH18, PCDH9, PCDHB10, PCIF1, PCK1, PCK2, PCNA, PCSK1, PCSK2, PDCD11, PDCD4, PDE2A, PDE4D, PDIA3, PDIA5, PDS5B, PDXDC1, PELI2, PELO, PFDN2, PFDN4, PFDN6, PGBD3, PGD, PGK1, PGLYRP2, PGM1, PGM2, PGRMC2, PHACTR4, PHB1, PHF7, PHKB, PHTF2, PI16, PI4KA, PIBF1, PICK1, PIGP, PIGT, PIH1D2, PIK3C3, PIK3R1, PIM1, PITPNA, PITPNB, PIWIL1, PKD1L2, PKD2, PKD2L1, PKM, PKN2, PLAC8L1, PLCB4, PLCE1, PLCXD3, PLD6, PLEKHB2, PLEKHM3, PLK1, PLSCR1, PMM2, PNKP, PNPLA7, POGK, POLA1, POLG, POLH, POLR2A, POLR2B, POLR2K, POLRMT, POR, POU4F3, PPEF1, PPFIA1, PPFIA2, PPFIBP1, PPIB, PPIG, PPIH, PPM1A, PPP1CA, PPP1R12B, PPP2CA, PPP2R1A, PPP2R2A, PPP3R1, PPP4R3A, PRC1, PRDX2, PRDX3, PRDX5, PRELID3B, PRKACA, PRKAR1B, PRKAR2A, PRKCA, PRKCI, PRKCSH, PRKDC, PRKG1, PRMT1, PRMT8, PRP4K, PRPF19, PRPF38A, PRPF38B, PRPF6, PRPF8, PRSS12, PRXL2B, PSD3, PSENEN, PSMA4, PSMB1, PSMB4, PSMB7, PSMC2, PSMC4, PSMC5, PSMD1, PSMD12, PSMD13, PSMD14, PSMD3, PSMD4, PTBP1, PTK7, PTPN23, PTPN4, PTPRN2, PTPRS, PTRH2, PURA, PYGM, QDPR, QPCT, QPRT, RAB11A, RAB11FIP3, RAB1A, RAB28, RAB2A, RAB34, RAB39B, RAB3C, RAB6A, RAB7A, RAB8A, RABGAP1L, RAC1, RAC2, RACK1, RAD23A, RAD50, RAD54L2, RAF1, RALA, RALGAPA1, RAN, RANBP10, RAP1B, RAPGEF4, RARS1, RASGRF1, RASSF1, RASSF8, RBBP5, RBBP6, RBBP7, RBCK1, RBM10, RBM18, RBM22, RBM24, RBM25, RBM39, RBM4, RBM8A, RBPMS, RBSN, RBX1, RCC1, RCN1, RCN2, RECQL, RECQL5, RERE, REV1, RFC5, RGS5, RHOA, RIBC2, RIC1, RIGI, RIIAD1, RILPL1, RIMS2, RIPOR2, RMDN1, RMND1, RNASEH1, RNF123, RNF185, RNF217, RNF31, RNF40, ROPN1L, RP2, RPGRIP1L, RPL11, RPL12, RPL13, RPL13A, RPL17, RPL18, RPL18A, RPL19, RPL21, RPL22, RPL23, RPL23A, RPL24, RPL26, RPL27, RPL27A, RPL28, RPL29, RPL3, RPL30, RPL31, RPL32, RPL35A, RPL36, RPL36A, RPL37A, RPL38, RPL39, RPL5, RPL6, RPL7, RPL7A, RPL8, RPL9, RPLP0, RPLP1, RPLP2, RPN1, RPN2, RPS10, RPS11, RPS12, RPS13, RPS14, RPS15, RPS15A, RPS16, RPS17, RPS19, RPS2, RPS20, RPS21, RPS23, RPS25, RPS28, RPS3, RPS3A, RPS4Y1, RPS5, RPS6KB1, RPS6KB2, RPS7, RPS8, RPS9, RPSA, RRM1, RRS1, RSBN1L, RSPH1, RSPH14, RSPH3, RSPH4A, RSPH6A, RSPH9, RSRC2, RTF1, RTN1, RUNDC1, RUSF1, RUVBL1, RUVBL2, RYK, RYR2, SAP18, SAR1A, SARAF, SARNP, SART1, SART3, SAXO2, SBF2, SCAMP1, SCAP, SCAPER, SCGN, SCLT1, SCO1, SCYL2, SDAD1, SDCBP, SDHA, SDHB, SDHC, SDHD, SDR16C5, SDSL, SEC11C, SEC13, SEC24C, SEC31A, SEC61B, SEC61G, SECISBP2L, SEL1L, SEL1L3, SELENOF, SELENOT, SELENOW, SENP7, SEPHS1, SEPTIN11, SEPTIN4, SEPTIN7, SERP2, SET, SETD2, SETMAR, SF1, SF3A1, SF3A2, SF3A3, SF3B1, SF3B2, SF3B3, SF3B5, SF3B6, SFI1, SFSWAP, SGSM1, SGSM3, SGTB, SHANK3, SIDT1, SIN3A, SKI, SKP1, SLC12A5, SLC12A9, SLC15A2, SLC16A12, SLC17A6, SLC25A11, SLC25A12, SLC25A24, SLC25A30, SLC27A1, SLC2A13, SLC2A3, SLC30A2, SLC30A6, SLC30A9, SLC35E1, SLC38A11, SLC39A7, SLC40A1, SLC46A3, SLC4A10, SLC4A11, SLC5A7, SLC60A1, SLC6A5, SLC9B2, SLMAP, SLU7, SMAD3, SMAD4, SMAD9, SMARCA1, SMARCA4, SMARCA5, SMARCAD1, SMARCB1, SMARCC2, SMARCD1, SMC1A, SMC3, SMC4, SMDT1, SMG6, SMIM14, SMO, SMPDL3B, SMYD1, SNAP25, SND1, SNRNP200, SNRNP70, SNRPB, SNRPC, SNRPD2, SNRPD3, SNRPF, SNTB1, SNW1, SNX2, SNX27, SNX32, SOAT1, SOD2, SORT1, SOX2, SPAG1, SPAG17, SPAG8, SPAST, SPATA4, SPATA6, SPCS1, SPCS2, SPCS3, SPEF1, SPEF2, SPEN, SPG7, SPINT3, SPMIP5, SPON1, SPR, SPTAN1, SPTBN1, SPTLC1, SRCAP, SRGAP1, SRGAP3, SRP68, SRP72, SRPK3, SRPRA, SRPRB, SRRT, SRSF1, SRSF10, SRSF4, SRSF6, SSNA1, SSR1, SSR2, SSR3, SSRP1, ST13, STIM1, STIP1, STK10, STK24, STK3, STK36, STK38L, STK4, STOM, STOML3, STRIP1, STRN, STT3A, STT3B, STUM, STXBP1, STXBP2, STXBP5, SUCLA2, SUCLG2, SUGP1, SUGT1, SUPT16H, SUPT5H, SUPT6H, SUZ12, SYAP1, SYK, SYMPK, SYN2, SYNE1, SYNGR1, SYNGR2, SYNJ1, SYP, SYT1, SYT11, SYT14, SYT9, TAF1, TAGLN3, TAOK1, TAOK2, TARDBP, TBC1D13, TBC1D19, TBC1D30, TBC1D31, TBCA, TCHP, TCP1, TDRKH, TECR, TEKT1, TEKT2, TEKT3, TEKT4, TENM2, TENT4A, TENT5D, TEP1, TEX2, TEX9, TH, THOC1, THOC2, TIA1, TIGD1, TIGD6, TIMCC, TKT, TLE3, TLE4, TLN1, TM2D1, TM9SF4, TMBIM1, TMED10, TMED4, TMED7, TMEM107, TMEM129, TMEM14C, TMEM184C, TMEM222, TMEM258, TMEM50B, TMF1, TMPRSS2, TMPRSS9, TNIK, TOB2, TOGARAM1, TOMM20, TOMM40, TOMM70, TOP1, TOP2A, TP63, TPD52L2, TPGS1, TPI1, TPM1, TPM3, TPR, TPRG1, TPT1, TRA2A, TRA2B, TRAF2, TRAF3, TRAF4, TRAF5, TRAF6, TRAK1, TRAM1, TRAP1, TRAPPC11, TRHDE, TRIM9, TRIO, TRIP11, TRIP12, TRMT1L, TRPA1, TRPC6, TRPM2, TRPM3, TRPT1, TSFM, TSGA10, TSNAXIP1, TSPAN11, TSPAN17, TSPAN9, TSPOAP1, TSTD1, TTC21B, TTC29, TTC38, TTC6, TTC7B, TTLL7, TTLL8, TTN, TUBA1A, TUBA1C, TUBB4B, TUFM, TUSC3, TUT7, TXLNA, TXN, TXNDC17, TXNDC9, TXNRD1, TXNRD2, U2AF2, U2SURP, UBA1, UBA52, UBAC1, UBB, UBE2B, UBE2D2, UBE2G1, UBE2G2, UBE2I, UBE2L3, UBE2M, UBE2N, UBE2V1, UBE2Z, UBL3, UBL5, UBQLN1, UBR3, UBR4, UBR5, UBXN4, UCHL3, UCHL5, UFC1, UFL1, ULK2, UNC13B, UNC50, UNC5B, UNC5D, UNC80, UNG, UPF3B, UQCC1, UQCRC1, UQCRFS1, UQCRQ, USP14, USP2, USP3, USP5, USP6NL, USP7, UTP14A, VAMP1, VAPA, VBP1, VCP, VDAC1, VDAC2, VMP1, VPS13C, VPS28, VPS29, VPS35, VPS45, VPS4A, VTA1, VWA3A, VWA3B, VWA5A, WAPL, WASL, WDFY3, WDR46, WDR49, WDR70, WDR81, WDR83OS, WDR86, WNK1, WWOX, XBP1, XIRP2, XPA, XRCC5, XRN1, XRN2, XRRA1, YBX2, YBX3, YIF1B, YIPF3, YME1L1, YPEL5, YTHDC1, YTHDF2, YWHAE, YWHAZ, ZBBX, ZBED5, ZBED8, ZC2HC1A, ZC3H12C, ZDHHC17, ZDHHC2, ZDHHC3, ZFAND5, ZFR, ZGPAT, ZMPSTE24, ZMYM2, ZMYND11, ZNF207, ZNF226, ZNF333, ZNF346, ZNF878, ZNFX1, ZNRD2, ZRANB1, ZRANB2, ZRSR2, ZYG11B

Column: media-1.xlsx-Cl_1_2-symbol
Genes (1817): A2ML1, AARS1, ABCA1, ABCB4, ABCC1, ABCC2, ABCE1, ABCG2, ABHD18, ABHD8, ACAA2, ACAD9, ACADL, ACADS, ACADVL, ACAT1, ACE, ACLY, ACSL3, ACSL4, ACSS2, ACSS3, ACTB, ACTG1, ACTN1, ACTN2, ACTR10, ACTR2, ACTR3, ADA, ADAM10, ADAM23, ADARB2, ADCY9, ADD1, ADH5, ADSL, AFDN, AFG1L, AFG3L2, AGAP1, AGAP3, AGBL2, AGO1, AGO2, AGO3, AGPAT4, AHCY, AHCYL2, AK1, AK2, AK5, AK7, AK9, AKAP17A, ALDH2, ALDH3B1, ALDH6A1, ALG1, ALKBH3, AMPD2, ANAPC4, ANK2, ANK3, ANKRD17, ANKRD44, ANKZF1, AP1M1, AP1S2, AP2A2, AP2M1, AP2S1, AP3B2, AP3D1, APAF1, APBA1, APEH, API5, APMAP, APP, AQP4, AQR, ARCN1, ARF1, ARF5, ARFGAP2, ARFGEF2, ARHGAP15, ARHGAP21, ARHGAP8, ARHGDIA, ARIH2, ARL15, ARL16, ARL8B, ARMC2, ARMC3, ARMC9, ARPC3, ARPC5L, ARPP19, ASF1B, ASH1L, ASL, ASNSD1, ASPSCR1, ATAD3B, ATG3, ATIC, ATP10A, ATP10B, ATP1A1, ATP2B3, ATP5F1A, ATP5F1B, ATP5MC2, ATP5MG, ATP5PO, ATP6V0B, ATP6V0C, ATP6V0D1, ATP6V1A, ATP6V1B2, ATP6V1E1, ATP6V1G2, ATP8A1, ATP9B, AXDND1, B9D1, BAK1, BANF1, BAP1, BAZ1B, BBOF1, BBS1, BBS2, BBS4, BBS5, BBS7, BCAT1, BCHE, BCKDK, BCL2L1, BCL7A, BEST2, BIRC6, BKGD, BMS1, BPTF, BRAP, BRD3, BRD7, BRF1, BTBD10, BTF3, BTRC, BUD31, C10orf53, C1QTNF3, C1orf50, C22orf23, C2CD3, C2orf81, CA13, CACNA1H, CACNA2D2, CACNA2D3, CACNB1, CACTIN, CACYBP, CADPS, CALCR, CALM2, CALR, CALU, CAMK2D, CAMSAP2, CANX, CAP1, CAPN3, CAPN9, CAPRIN1, CAPSL, CAPZA2, CASD1, CASK, CASP7, CASZ1, CATIP, CAV1, CAV3, CBFB, CBL, CBR1, CBX1, CBX3, CC2D1A, CC2D2A, CCAR1, CCDC146, CCDC148, CCDC157, CCDC170, CCDC180, CCDC191, CCDC28B, CCDC33, CCDC39, CCDC40, CCDC57, CCDC63, CCDC66, CCDC77, CCDC81, CCDC83, CCDC88A, CCDC93, CCHCR1, CCNG2, CCNK, CCNL1, CCNQ, CCNT2, CCNY, CCT2, CCT4, CCT5, CCT6A, CCT7, CD151, CD63, CD9, CDC37, CDC42, CDC42BPA, CDC50A, CDC5L, CDIP1, CDK11B, CDK12, CDK18, CDK5R1, CDKL1, CDV3, CELF2, CELF5, CELSR1, CEP104, CEP112, CEP120, CEP128, CEP131, CEP135, CEP162, CEP290, CEP43, CEP83, CEP89, CEP95, CERS2, CETN1, CETN3, CFAP100, CFAP107, CFAP126, CFAP157, CFAP161, CFAP184, CFAP20, CFAP206, CFAP210, CFAP251, CFAP276, CFAP298, CFAP43, CFAP44, CFAP45, CFAP47, CFAP52, CFAP53, CFAP54, CFAP57, CFAP58, CFAP61, CFAP65, CFAP69, CFAP70, CFAP77, CFAP91, CFAP96, CFL1, CHAC1, CHAT, CHD2, CHD4, CHD6, CHD9, CHERP, CHL1, CHMP2A, CHMP3, CHMP4A, CHMP5, CHORDC1, CHRNA4, CIMAP1A, CIMAP2, CIMIP1, CIMIP6, CISD2, CKAP5, CLASRP, CLCA4, CLIC4, CLINT1, CLIP1, CLIP4, CLK2, CLK4, CLPTM1, CLPX, CLSTN1, CLSTN2, CLTA, CLTC, CLUH, CLXN, CNBP, CNKSR3, CNNM2, CNOT1, CNOT4, CNOT6, CNOT7, CNTN2, CNTRL, COA6, COASY, COG5, COL11A1, COL11A2, COL24A1, COL4A1, COL5A2, COPA, COPB1, COPB2, COPS2, COPS3, COPS6, COPS7B, COPZ1, COQ2, COQ5, CORO1C, COTL1, COX4I2, COX5A, CPD, CPE, CPNE2, CPNE5, CPNE8, CPNE9, CPOX, CPPED1, CPSF3, CREB3L1, CREBBP, CRKL, CROCC, CRYL1, CS, CSDE1, CSK, CSNK1A1, CSNK2A1, CSNK2B, CSTF2, CTNNB1, CTNNBL1, CTPS1, CTR9, CTSD, CTTN, CUL1, CUL2, CUX1, CUZD1, CWC15, CXorf58, CYB561, CYB5A, CYC1, CYCS, CYFIP2, CYLD, CYTH1, DAB2IP, DAD1, DAGLB, DAPK1, DAW1, DAXX, DAZAP1, DBI, DBNL, DCC, DCDC1, DCDC2, DCP1A, DCTN1, DDOST, DDX1, DDX17, DDX21, DDX23, DDX39B, DDX3X, DDX4, DDX46, DDX5, DDX6, DENND5B, DESI2, DGKQ, DHX38, DHX58, DHX8, DHX9, DICER1, DIP2A, DIP2C, DIRAS2, DLAT, DLD, DLG2, DMD, DMXL1, DNA2, DNAAF1, DNAAF3, DNAAF4, DNAAF6, DNAH1, DNAH10, DNAH2, DNAH3, DNAH5, DNAH6, DNAH7, DNAH9, DNAI1, DNAI2, DNAI3, DNAI4, DNAJA1, DNAJA3, DNAJA4, DNAJB13, DNAJB8, DNAJC1, DNAJC11, DNAJC2, DNAJC25, DNAJC3, DNAJC7, DNAJC8, DNAL1, DNALI1, DNLZ, DNM1, DNM3, DOC2B, DOCK1, DOCK9, DOHH, DOT1L, DPP3, DPP6, DPY30, DPYSL2, DPYSL3, DPYSL5, DRC1, DRC10, DRC11, DRC2, DRC4, DRC5, DRC7, DSCAM, DST, DTNA, DTYMK, DUS2, DUSP10, DUSP14, DVL2, DYM, DYNC1H1, DYNC1I1, DYNC2H1, DYNC2I1, DYNLL1, DYNLRB2, DYNLT1, DYNLT2B, DYNLT4, DYNLT5, DYRK1A, DYSF, DZANK1, E2F4, ECE2, EDC4, EDF1, EEF1A1, EEF1B2, EEF1G, EEF2K, EFCAB5, EFCAB6, EFHC1, EFHC2, EGFLAM, EGR1, EIF1AX, EIF1B, EIF2S3, EIF3A, EIF3B, EIF3C, EIF3D, EIF3E, EIF3F, EIF3G, EIF3H, EIF3I, EIF3K, EIF3M, EIF4A3, EIF4E1B, EIF4G1, EIF4G2, EIF4G3, EIF4H, EIF5, EIF5A, EIF5AL1, EIF5B, ELAPOR2, ELMO2, ELMOD3, ELOB, ELOVL3, ELOVL4, EMC1, EMC10, EMC3, EML1, EML2, EML6, ENKD1, ENKUR, ENO1, ENPP4, ENPP6, ENY2, EPB41, EPB41L2, EPB41L3, EPC1, EPN2, EPRS1, EPS15L1, ERBB4, ERC1, ERH, ERICH6, ERLEC1, ERLIN2, ERP29, ESD, ETF1, ETFB, EWSR1, EXD2, EXO1, EXOC1, EXOC3, EXOSC7, FABP3, FABP7, FAF1, FAF2, FAM120B, FAM135A, FAM221A, FAM227B, FAM32A, FAM81A, FANCM, FARS2, FAT1, FAU, FAXDC2, FBF1, FBN2, FBXO10, FBXW11, FERMT2, FGFR1OP2, FGFR4, FGFRL1, FHAD1, FHIP1A, FKBP15, FKBP1B, FKBP2, FKBP4, FKBP8, FLACC1, FLOT1, FLOT2, FMNL2, FNBP1L, FNDC3A, FOXJ2, FRMD5, FRYL, FSCN1, FSIP1, FTCD, FTH1, FTSJ3, FXR2, FYN, FZD4, FZD5, GABARAP, GABRB3, GALNT1, GANAB, GAPDH, GAR1, GART, GATM, GCC1, GCC2, GCLM, GCN1, GDI1, GFM1, GFPT2, GGT1, GHITM, GK, GLDC, GLG1, GLIPR1, GLIPR1L1, GLIPR2, GLRA2, GLRA3, GLUD1, GLUL, GMPS, GNA13, GNAL, GNAO1, GNAQ, GNAS, GNB4, GNG12, GNG7, GOT1, GOT2, GPATCH1, GPATCH3, GPATCH4, GPC4, GPC6, GPCPD1, GPD1, GPI, GPR107, GPX4, GRAMD1A, GRIA1, GRIK2, GRIK3, GRIN1, GRIN3A, GRK6, GRN, GRPEL1, GSK3B, GSTM4, GTF2A2, GTF2B, GTF3C5, GTPBP1, GTPBP4, H2AC1, H2AC20, H3-3A, H4C1, HADHA, HCN1, HDAC2, HDLBP, HEATR5B, HECTD1, HELZ, HELZ2, HERC2, HERPUD1, HEXB, HIP1, HK2, HM13, HMCN1, HMG20A, HMGB1, HMGB2, HNRNPA2B1, HNRNPD, HNRNPDL, HNRNPF, HNRNPL, HNRNPUL1, HPCAL1, HPGDS, HSBP1, HSD17B10, HSF1, HSP90AA1, HSP90B1, HSPA4L, HSPA5, HSPA8, HSPA9, HSPD1, HSPE1, HSPG2, HTR1A, HTT, HUWE1, HYDIN, HYPK, IAH1, IDH2, IFT122, IFT140, IFT172, IFT20, IFT56, IFT57, IFT74, IFT80, IFT81, IGFALS, IKBKE, ILK, ILKAP, IMPDH1, INO80, INPP5A, INPP5B, INPP5F, INSR, INTS6L, IPO5, IPO7, IQCH, IQUB, ISCU, ITGA5, ITGB1, ITSN1, IVNS1ABP, IWS1, JPH3, KARS1, KAT2B, KAT5, KATNIP, KCNAB2, KCNH3, KCNH7, KCNH8, KCNK3, KCNMA1, KDELR2, KDM1A, KDM1B, KDM2B, KDM3A, KDM5D, KDM6A, KHDRBS2, KHNYN, KHSRP, KIAA0513, KIAA0825, KIF15, KIF17, KIF19, KIF1A, KIF1B, KIF26A, KIF27, KIF3A, KIF3B, KIF5B, KIF6, KIFAP3, KLC2, KLKB1, KMT2C, KMT5A, KPNA4, KRR1, KRTCAP2, L2HGDH, LAMA1, LARP1, LARP1B, LARS1, LASP1, LBR, LCMT2, LEF1, LEMD3, LENG8, LETM1, LIMS1, LIN54, LIN7B, LIN9, LKAAEAR1, LMF2, LMNA, LONP1, LOXHD1, LRBA, LRP4, LRRC27, LRRC45, LRRC47, LRRC56, LRRC59, LRRC63, LRRC71, LRRCC1, LRRFIP2, LRWD1, LSM1, LSM14A, LTA4H, LTN1, LUC7L, LUC7L3, LYPLA1, LZIC, LZTFL1, MACF1, MACO1, MACROH2A1, MADD, MAEA, MAGOHB, MAN2A1, MAN2C1, MANF, MAP2K4, MAP3K1, MAP3K11, MAP3K2, MAP3K3, MAP3K4, MAP3K5, MAP3K7, MAP4K5, MAPK10, MAPK11, MAPK15, MAPKBP1, MAPRE1, MARCHF5, MARK2, MARK3, MAT2A, MBD3, MBLAC1, MCM5, MCM6, MDH1, MDH2, MDN1, ME1, MEIG1, MEIS2, METAP2, METTL14, METTL25, MFAP1, MFN1, MFN2, MGST3, MIB1, MICOS10, MIEN1, MIF, MIIP, MIMS1, MKS1, MLF1, MLX, MNAT1, MNS1, MORC2, MORF4L1, MORN1, MORN3, MOV10L1, MPDZ, MPP2, MPPE1, MPPED1, MRAS, MRC1, MRC2, MROH1, MRPL12, MRPS16, MRPS25, MRPS35, MRPS5, MRPS9, MSH4, MSI1, MSI2, MSN, MT-CO1, MT-CO2, MT-ND2, MT-ND4, MT-ND5, MTA3, MTHFD1, MTRFR, MTSS2, MVP, MYCBP, MYCBP2, MYCBPAP, MYEF2, MYG1, MYH11, MYL1, MYL12B, MYL6B, MYL9, MYO15A, MYO1E, MYO6, MYO7A, MYOF, NAA10, NAA15, NAA20, NAA40, NACA, NALCN, NAP1L1, NAPEPLD, NARS1, NAV2, NBEAL1, NCAM1, NCAPD2, NCAPH, NCLN, NCOA5, NCOR1, NCSTN, NDRG1, NDUFA12, NDUFA13, NDUFA8, NDUFA9, NDUFAF3, NDUFB5, NDUFB8, NDUFB9, NDUFS1, NDUFS4, NDUFS5, NDUFV1, NEDD8, NEK1, NEK7, NEK8, NEMF, NEO1, NF1, NFAT5, NFIX, NFX1, NICN1, NIPBL, NIPSNAP1, NISCH, NKX2-4, NME1, NME2, NME8, NNT, NOG, NOMO2, NOP10, NOP56, NOSTRIN, NOTCH2, NPEPPS, NPHP1, NPHP4, NPR1, NPR2, NR6A1, NRXN1, NSA2, NSD1, NSF, NTMT1, NUB1, NUBP2, NUCB1, NUCLEOLIN, NUDC, NUDCD1, NUDCD3, NUDT18, NUDT9, NUP205, NUP210, NUP50, NVL, NWD2, ODAD2, ODAD3, ODAD4, ODC1, OFD1, OGDHL, OGT, OLA1, OMA1, ONECUT1, OPLAH, OSBP2, OSBPL2, OSBPL9, OTOF, OXA1L, OXCT1, P2RX4, P4HB, PA2G4, PABPC4, PACRG, PAFAH1B1, PAK1, PAK3, PAN3, PAPSS2, PARP2, PARP3, PARVB, PBRM1, PBX3, PCCA, PCCB, PCDH1, PCDH11X, PCDH11Y, PCDH9, PCDHB10, PCK1, PCK2, PCNX1, PCSK1, PCSK2, PDCD11, PDCD4, PDE2A, PDIA3, PDIA5, PDS5B, PELI2, PELO, PFDN2, PFDN4, PFDN6, PGBD3, PGD, PGK1, PGLYRP2, PGM1, PGM2, PGRMC2, PHACTR4, PHB1, PHF7, PHKB, PHTF2, PI16, PI4KA, PIBF1, PICK1, PIGP, PIGT, PIH1D2, PIK3C3, PIK3R1, PIM1, PITPNA, PIWIL1, PKD1L2, PKD2, PKD2L1, PKM, PKN2, PLAC8L1, PLCB4, PLCE1, PLD6, PLEKHM3, PLK1, PNKP, PNPLA7, POGK, POLA1, POLG, POLH, POLR2A, POLR2B, POLR2K, POLRMT, POMGNT1, POR, PPAT, PPEF1, PPFIA1, PPFIA2, PPFIBP1, PPIB, PPIG, PPIL6, PPM1A, PPP1CA, PPP1R12B, PPP2CA, PPP2R1A, PPP2R2A, PPP3R1, PPP4R3A, PPP6C, PRDX2, PRDX3, PRDX5, PRELID3B, PRKACA, PRKAR1B, PRKAR2A, PRKCA, PRKCI, PRKCSH, PRKDC, PRMT1, PRMT8, PRP4K, PRPF19, PRPF38A, PRPF38B, PRPF6, PRPF8, PRSS12, PRXL2B, PRXL2C, PSAP, PSD3, PSENEN, PSMA4, PSMB1, PSMB4, PSMB7, PSMC4, PSMC5, PSMD1, PSMD12, PSMD13, PSMD14, PSMD3, PSMD4, PTBP1, PTK7, PTP4A1, PTP4A3, PTPN23, PTPN4, PTPRN2, PTPRS, PTRH2, PURA, PYGM, QDPR, QPRT, RAB11A, RAB11FIP3, RAB1A, RAB28, RAB2A, RAB39B, RAB3C, RAB4A, RAB6A, RAB7A, RAB8A, RAB8B, RABGAP1L, RAC1, RAC2, RACK1, RAD23A, RAD50, RAD54L2, RAF1, RALA, RALGAPA1, RAN, RANBP10, RAP1B, RAPGEF4, RAPH1, RARS1, RASGRF1, RASSF1, RASSF8, RBBP5, RBBP6, RBBP7, RBCK1, RBM10, RBM18, RBM22, RBM24, RBM25, RBM39, RBM4, RBM8A, RBPMS, RBSN, RBX1, RCC1, RCN1, RCN2, RECQL, RECQL5, RERE, REV1, RFC5, RGS5, RHOA, RIBC2, RIC1, RIGI, RIIAD1, RILPL1, RIMS2, RIPOR2, RMDN1, RMND1, RNASEH1, RNF123, RNF217, RNF31, RNF34, RNF40, ROPN1L, RPGRIP1L, RPL11, RPL12, RPL13, RPL13A, RPL17, RPL18, RPL18A, RPL19, RPL21, RPL22, RPL23, RPL23A, RPL24, RPL26, RPL27, RPL27A, RPL28, RPL29, RPL3, RPL30, RPL31, RPL32, RPL35A, RPL36, RPL36A, RPL37A, RPL38, RPL39, RPL5, RPL6, RPL7, RPL7A, RPL8, RPL9, RPLP0, RPLP1, RPLP2, RPN1, RPN2, RPS10, RPS11, RPS12, RPS13, RPS14, RPS15, RPS15A, RPS16, RPS17, RPS19, RPS2, RPS20, RPS21, RPS23, RPS25, RPS28, RPS3, RPS3A, RPS4Y1, RPS5, RPS6KB1, RPS6KB2, RPS7, RPS8, RPS9, RPSA, RRM1, RRS1, RSBN1L, RSPH1, RSPH14, RSPH3, RSPH4A, RSPH6A, RSPH9, RSRC2, RTF1, RTN1, RUNDC1, RUSF1, RUVBL1, RUVBL2, RXRA, RYK, RYR2, SAMD8, SAMHD1, SAP18, SAR1A, SARAF, SARNP, SART1, SART3, SAXO1, SAXO2, SAXO4, SBF2, SCAMP1, SCAP, SCAPER, SCGN, SCLT1, SCN2A, SCO1, SCYL2, SDAD1, SDCBP, SDF4, SDHA, SDHB, SDHC, SDHD, SDSL, SEC11C, SEC13, SEC24C, SEC31A, SEC61B, SEC61G, SEL1L, SEL1L3, SELENOF, SELENOT, SELENOW, SEPHS1, SEPTIN11, SEPTIN4, SEPTIN7, SERP2, SET, SETD2, SETMAR, SF1, SF3A1, SF3A2, SF3A3, SF3B1, SF3B2, SF3B3, SF3B5, SF3B6, SFI1, SFSWAP, SGSM1, SGTB, SHANK3, SIDT1, SIN3A, SIRT6, SKI, SKP1, SLC12A5, SLC12A9, SLC15A2, SLC16A12, SLC18A3, SLC25A10, SLC25A12, SLC25A30, SLC2A13, SLC2A3, SLC30A2, SLC30A9, SLC35E1, SLC38A11, SLC39A7, SLC40A1, SLC46A3, SLC4A10, SLC5A7, SLC60A1, SLC6A5, SLC7A1, SLC9B2, SLMAP, SLU7, SMARCA1, SMARCA4, SMARCA5, SMARCB1, SMARCC2, SMARCD1, SMC1A, SMC3, SMC4, SMG6, SMYD1, SMYD5, SNAP25, SND1, SNRNP200, SNRNP70, SNRPB, SNRPC, SNRPD2, SNRPD3, SNRPF, SNTB1, SNW1, SNX2, SNX25, SNX27, SNX32, SOAT1, SOD2, SORT1, SOX2, SPAG1, SPAG16, SPAG17, SPAG6, SPAST, SPATA4, SPATA6, SPCS1, SPCS2, SPCS3, SPEF1, SPEF2, SPEN, SPG7, SPMIP5, SPON1, SPTAN1, SPTBN1, SPTLC1, SRCAP, SRGAP1, SRGAP3, SRP68, SRP72, SRPK3, SRPRA, SRPRB, SRRT, SRSF1, SRSF10, SRSF4, SRSF6, SSNA1, SSR1, SSR2, SSR3, SSRP1, ST13, STAM2, STIM1, STIP1, STK10, STK24, STK3, STK36, STK38L, STK4, STOM, STOML3, STRIP1, STRN, STT3A, STUM, STXBP1, STXBP2, STXBP5, SUCLA2, SUGP1, SUGT1, SUPT16H, SUPT5H, SUPT6H, SUZ12, SYAP1, SYDE2, SYK, SYMPK, SYN2, SYNE1, SYNGR2, SYNJ1, SYP, SYT1, SYT11, SYT14, SYT15, TAF1, TAGLN3, TAOK1, TAOK2, TARDBP, TBC1D13, TBC1D19, TBC1D25, TBC1D30, TBC1D31, TBCA, TBL1XR1, TCHP, TCP1, TDRKH, TECR, TEKT1, TEKT2, TEKT3, TEKT4, TENM2, TENT4A, TENT5C, TENT5D, TEP1, TEX2, TEX9, TFIP11, TH, THOC1, THOC2, TIA1, TIGD1, TIGD6, TIMCC, TKT, TLE3, TLN1, TM2D1, TM2D2, TM9SF4, TMBIM1, TMED10, TMED4, TMED7, TMEM107, TMEM129, TMEM131, TMEM138, TMEM14C, TMEM184C, TMEM222, TMEM231, TMEM258, TMEM33, TMEM50B, TMEM67, TMPRSS2, TMPRSS9, TNIK, TOB2, TOGARAM1, TOMM20, TOMM40, TOMM70, TOP1, TOP2A, TP63, TPD52L2, TPGS1, TPI1, TPM1, TPM3, TPR, TPRG1, TPT1, TRA2A, TRA2B, TRAF3, TRAF4, TRAF5, TRAF6, TRAM1, TRAP1, TRAPPC11, TRHDE, TRIM9, TRIO, TRIP11, TRIP12, TRMT1L, TRPA1, TRPC6, TRPM2, TRPM3, TRPM7, TRPT1, TSFM, TSGA10, TSNAXIP1, TSPAN11, TSPAN17, TSPAN9, TSPOAP1, TSTD1, TTBK1, TTC21B, TTC29, TTC38, TTLL11, TTLL7, TTLL8, TTLL9, TTN, TUB, TUBA1A, TUBA1C, TUBB4B, TUFM, TUSC3, TUT7, TXLNA, TXN, TXNDC9, TXNRD1, TXNRD2, U2AF1, U2AF2, U2SURP, UBA1, UBA52, UBAC1, UBB, UBE2B, UBE2D2, UBE2G1, UBE2G2, UBE2I, UBE2L3, UBE2M, UBE2N, UBE2V1, UBE2Z, UBE4A, UBL3, UBL5, UBQLN1, UBR2, UBR3, UBR4, UBR5, UBTD2, UBXN4, UCHL3, UCHL5, UFC1, UNC13B, UNC50, UNC5B, UNC5D, UNC80, UNG, UPF3B, UQCC1, UQCRC1, UQCRFS1, UQCRQ, USP14, USP2, USP5, USP6NL, USP7, UTP14A, VAMP1, VAPA, VBP1, VCP, VDAC1, VDAC2, VMP1, VPS13C, VPS28, VPS29, VPS35, VPS45, VPS4A, VWA3A, VWA3B, VWA5A, WAPL, WASL, WDFY3, WDR19, WDR46, WDR49, WDR70, WDR81, WDR83OS, WDR86, WDR93, WNK1, WWOX, XBP1, XIRP2, XPA, XRCC5, XRN1, XRN2, XRRA1, YBX2, YBX3, YIF1B, YIPF3, YME1L1, YPEL5, YTHDC1, YTHDF2, YWHAE, YWHAZ, ZBBX, ZBED8, ZC2HC1A, ZC3H12C, ZCWPW1, ZDHHC2, ZDHHC3, ZFAND5, ZFR, ZGPAT, ZMPSTE24, ZMYM2, ZMYND11, ZNF207, ZNF226, ZNF333, ZNF346, ZNF878, ZNFX1, ZNRD2, ZRANB1, ZRANB2, ZRSR2
